Paper: PMC12329936
Gene lists read by software from the paper's tables and supplementary files (Rummagene). Names were converted to human gene symbols, whatever the organism studied; row order is not kept.

Column: 12967_2025_6733_MOESM1_ESM.xlsx-Sheet1-Matrix_stiffness-related_genes
Genes (1374): A1BG, A2M, ABCA7, ABI3BP, ABL1, ACAN, ACER2, ACHE, ACKR3, ACTA1, ACTC1, ACTG1, ACTG2, ACTN1, ACTN2, ACTN3, ACTN4, ACVRL1, ADA, ADAM10, ADAM11, ADAM15, ADAM17, ADAM19, ADAM2, ADAM22, ADAM23, ADAM9, ADAMDEC1, ADAMTS1, ADAMTS10, ADAMTS13, ADAMTS14, ADAMTS15, ADAMTS2, ADAMTS20, ADAMTS3, ADAMTS4, ADAMTS5, ADAMTS8, ADAMTS9, ADAMTSL4, ADCYAP1, ADGRG1, ADGRG6, ADIPOQ, ADIPOR1, ADRA1A, ADRA2A, AEBP1, AGER, AJUBA, AKAP12, AKAP13, AKT1, AKT2, AKT3, ALK, ALKAL2, ALKBH4, ALMS1, ALOX15, AMOT, AMPD1, ANG, ANGPT1, ANGPT2, ANGPT4, ANGPTL1, ANGPTL2, ANGPTL3, ANGPTL4, ANGPTL5, ANGPTL6, ANGPTL7, ANKRD1, ANLN, ANTXR1, ANXA1, ANXA2, ANXA4, ANXA5, ANXA6, ANXA7, ANXA8, APCS, APELA, APIP, APOA1, APOA4, APOC3, APOD, APOE, APOH, APP, ARAP1, ARF6, ARFGEF1, ARFGEF2, ARFIP2, ARG1, ARHGAP28, ARHGAP6, ARHGAP8, ARHGDIB, ARHGEF10, ARHGEF10L, ARHGEF15, ARHGEF17, ARHGEF18, ARHGEF2, ARHGEF5, ARHGEF7, ARPC4, ARPC5, ARRB1, ARRB2, ASAP3, ASPN, ATF3, ATP2C1, ATP6AP1, ATP7A, ATRN, ATRNL1, AVP, AXL, AZGP1, BAD, BAG4, BCAM, BCAN, BCAR1, BCAS3, BCL2, BCL3, BCR, BGN, BMF, BMP10, BMP2, BMP4, BMP7, BMPER, BRAF, BST1, C1QA, C1QBP, C1QC, C1QL1, C1QL2, C1QL3, C1QL4, C1QTNF1, C1QTNF2, C1QTNF3, C1QTNF5, C1QTNF6, C1QTNF7, C1QTNF8, C1QTNF9, C1QTNF9B, C5AR1, C5AR2, CALCR, CALD1, CALR, CAMK2N1, CAMSAP3, CAPG, CAPN3, CARMIL1, CASK, CASP9, CASQ1, CASR, CAV1, CAV3, CBLN1, CBLN4, CBX8, CCBE1, CCDC102A, CCDC80, CCDC88A, CCL1, CCL11, CCL13, CCL14, CCL15, CCL16, CCL17, CCL18, CCL19, CCL2, CCL20, CCL21, CCL22, CCL23, CCL24, CCL25, CCL26, CCL3, CCL3L1, CCL3L3, CCL4, CCL5, CCL7, CCM2, CCN1, CCN2, CCN3, CCN4, CCN5, CCN6, CCR7, CD151, CD177, CD226, CD36, CD3E, CD40LG, CD44, CD47, CD63, CD74, CD81, CD9, CDC42, CDC42BPA, CDC42BPB, CDC42BPG, CDC42EP2, CDC42EP5, CDH13, CDH17, CDH2, CDH26, CDON, CEACAM1, CEMIP, CFL1, CFL2, CFLAR, CFP, CGN, CGNL1, CHADL, CHI3L1, CHP1, CHP2, CHRNA10, CHRNA7, CHRNA9, CIB1, CIITA, CILP, CIT, CLASP1, CLASP2, CLEC14A, CLEC3B, CLU, CMA1, CNKSR3, CNN1, CNN2, CNN3, COCH, COL10A1, COL11A1, COL11A2, COL12A1, COL13A1, COL14A1, COL15A1, COL16A1, COL19A1, COL1A2, COL20A1, COL21A1, COL22A1, COL23A1, COL24A1, COL25A1, COL26A1, COL27A1, COL28A1, COL2A1, COL3A1, COL4A1, COL4A2, COL4A3, COL4A4, COL4A6, COL5A1, COL5A2, COL5A3, COL6A1, COL6A2, COL6A3, COL6A5, COL6A6, COL7A1, COL8A1, COL8A2, COL9A1, COL9A2, COL9A3, COLEC10, COLEC11, COLEC12, COLGALT1, COLQ, COMP, CORO1A, CORO1C, CORO2B, CPA3, CREB3L1, CRELD1, CRK, CRKL, CRTAP, CRYBA1, CSF1R, CSH1, CSK, CSPG4, CSRP1, CSRP2, CSRP3, CST3, CSTB, CTHRC1, CTNNA1, CTSB, CTSC, CTSD, CTSF, CTSG, CTSH, CTSK, CTSL, CTSS, CTSZ, CTTN, CX3CL1, CXADR, CXCL1, CXCL12, CXCL13, CXCR4, CYP1B1, CYP7A1, CYTH2, DAB1, DAB2IP, DAG1, DAPK3, DBN1, DCN, DDR1, DDR2, DDT, DEFA1, DEFA1B, DENND2B, DLC1, DLG1, DLX4, DMD, DMP1, DMTN, DNAJC27, DOCK1, DOCK2, DPP4, DPT, DRD2, DSPP, DSTN, DSTYK, DUSP1, DUSP10, DUSP22, DUSP26, DUSP29, DUSP4, DUSP6, DUSP9, DYNLL2, ECM1, ECM2, ECT2, EDA, EDIL3, EDN1, EFEMP1, EFEMP2, EFNA1, EFNA5, EGF, EGFL6, EGFL7, EGFLAM, EGFR, EIF3A, ELANE, ELMO1, ELN, EMID1, EMILIN1, EMILIN2, EMILIN3, EMP2, ENG, ENTPD2, EPB41, EPB41L2, EPB41L3, EPB41L4A, EPB41L4B, EPB41L5, EPHA1, EPHA2, EPHA3, EPHA7, EPHA8, EPHB1, EPHB2, EPO, ERBB2, ERBB4, ERBIN, ERRFI1, ESM1, EXT1, EZR, F11R, F12, F13A1, F2R, F2RL1, F3, F7, F9, FAM107A, FAM171A1, FAP, FARP2, FBLIM1, FBLN1, FBLN2, FBLN5, FBN1, FBN2, FBN3, FBXW7, FCER2, FCN1, FCN2, FCN3, FERMT1, FERMT2, FERMT3, FFAR4, FGA, FGB, FGD1, FGD2, FGD3, FGD4, FGD5, FGD6, FGF1, FGF10, FGF18, FGF19, FGF2, FGF20, FGF21, FGF23, FGF4, FGF8, FGF9, FGFBP3, FGFR2, FGFR3, FGFR4, FGG, FGL1, FGL2, FGR, FHDC1, FHOD1, FHOD3, FIBCD1, FKBP10, FLCN, FLG, FLII, FLNA, FLNB, FLT4, FMN1, FMOD, FN1, FOXC1, FOXC2, FPR2, FRAS1, FREM1, FREM2, FREM3, FRMD3, FRMD5, FRMD6, FRMD7, FRS2, FSCN1, FSCN2, FSHR, FURIN, FUT8, FYB1, FYB2, GAREM1, GAS6, GATA4, GBP1, GCG, GCNT2, GCSAM, GDF10, GDF15, GGNBP2, GH1, GH2, GHR, GHRL, GHSR, GIPC1, GLDN, GLIPR2, GOT1, GP6, GPBAR1, GPC1, GPC2, GPC3, GPC4, GPC5, GPC6, GPER1, GPM6B, GPNMB, GPR183, GPR55, GPR65, GREM1, GSN, GSTP1, HAND2, HAP1, HAPLN1, HAPLN2, HAPLN3, HAPLN4, HAVCR2, HCK, HCRTR1, HDAC2, HDGF, HESX1, HGS, HIF1A, HLA-DRB1, HMCN1, HMCN2, HMGB1, HMMR, HNRNPM, HPX, HRAS, HRG, HRNR, HSD17B12, HSP90B1, HSPB1, HSPG2, HTR2A, HTR2B, HTR2C, HTRA1, HYAL2, IBSP, ICAM1, ICAM2, ICAM3, ICAM4, ICAM5, IFNA2, IFT74, IGF1, IGF2, IGFBP7, IHH, IL1B, IL26, IL6, IL7, ILK, IMPG1, IMPG2, INHBE, INPP5F, INPP5K, IQGAP1, IQGAP3, IQSEC1, ISG15, ITGA1, ITGA10, ITGA11, ITGA2, ITGA2B, ITGA3, ITGA4, ITGA5, ITGA6, ITGA7, ITGA8, ITGA9, ITGAD, ITGAE, ITGAL, ITGAM, ITGAV, ITGB1, ITGB1BP2, ITGB3, ITGB4, ITGB5, ITGB6, ITGB7, ITGB8, ITGBL1, ITIH1, ITIH2, ITIH4, JAK1, JAK2, JAK3, JAM2, JAM3, JAML, JMJD7-PLA2G4B, KARS1, KAZALD1, KCTD13, KDR, KIF14, KIRREL1, KLF4, KLHL41, KLK6, KNG1, KPTN, KRAS, KRT1, KRT19, KRT8, LACRT, LAD1, LAMA1, LAMA2, LAMA3, LAMA4, LAMA5, LAMB1, LAMB2, LAMB3, LAMB4, LAMC1, LAMC2, LAMC3, LARP6, LAT, LATS1, LAYN, LCP1, LDB1, LDB3, LEFTY2, LEPROT, LGALS1, LGALS12, LGALS3, LGALS3BP, LGALS4, LGALS8, LGALS9, LIF, LIMA1, LIMCH1, LIMK1, LIMS1, LIMS2, LLGL1, LLGL2, LMAN1, LMAN1L, LMO3, LMOD1, LMOD2, LMOD3, LMTK2, LOX, LOXL1, LOXL2, LOXL3, LOXL4, LPAR1, LPXN, LRP1, LRRC15, LTBP1, LTBP2, LTBP3, LTBP4, LUM, LURAP1, LYN, LYPD3, LYPD5, LYVE1, MACC1, MACF1, MADCAM1, MAP2K1, MAP2K2, MAP2K7, MAP3K12, MAP4K4, MAPK1, MAPK11, MAPK12, MAPK13, MAPK14, MAPK3, MAPKAPK2, MAPKAPK3, MAPRE2, MARCO, MATN1, MATN2, MATN3, MATN4, MBL2, MDK, MEF2A, MEGF9, MFAP2, MFAP4, MFAP5, MFGE8, MFHAS1, MGP, MIF, MKKS, MLPH, MMP1, MMP10, MMP11, MMP12, MMP13, MMP14, MMP15, MMP16, MMP17, MMP19, MMP2, MMP20, MMP21, MMP23B, MMP24, MMP25, MMP26, MMP27, MMP28, MMP3, MMP7, MMP8, MMRN1, MMRN2, MOBP, MPIG6B, MRAS, MRC2, MSI1, MSR1, MST1, MT3, MTOR, MTSS1, MTURN, MUC1, MUC17, MUC2, MUSK, MXRA5, MXRA7, MYB, MYBPC1, MYBPC2, MYBPC3, MYBPH, MYC, MYH10, MYH11, MYH13, MYH14, MYH15, MYH2, MYH3, MYH4, MYH7B, MYH8, MYH9, MYL11, MYL2, MYL3, MYL4, MYL5, MYL6, MYL6B, MYL7, MYL9, MYLK2, MYLK3, MYO10, MYO15A, MYO16, MYO18A, MYO18B, MYO19, MYO1A, MYO1B, MYO1C, MYO1D, MYO1E, MYO1F, MYO1G, MYO1H, MYO3A, MYO3B, MYO5A, MYO5B, MYO5C, MYO6, MYO7A, MYO7B, MYO9A, MYO9B, MYOC, MYOM1, MYOM2, MYOZ1, MYOZ2, MYPN, MYRIP, MZB1, NCAM1, NCAN, NCK1, NCK2, NCKAP1L, NDP, NDRG2, NDRG4, NEB, NEBL, NECAB2, NEDD9, NEK10, NELFE, NEUROD1, NEXMIF, NF1, NF2, NFAT5, NFATC1, NFATC2, NFATC3, NFATC4, NHERF1, NID1, NID2, NISCH, NKD2, NLRP6, NOD1, NOD2, NODAL, NOS3, NOTCH1, NOTCH2, NOX1, NOX4, NPC1L1, NPHS1, NPNT, NPPA, NPPC, NPTN, NPY5R, NQO2, NRAP, NRAS, NRG1, NRP1, NTN1, NTN3, NTN4, NTN5, NTNG1, NTNG2, NTRK1, NUAK2, OBSCN, OBSL1, OGN, OMD, OPRM1, OPTC, OR2AT4, ORM2, OSCAR, OTOL1, OXTR, P2RY1, P2RY12, P2RY6, P3H2, P3H3, P3H4, P4HA1, P4HA2, P4HA3, P4HB, P4HTM, PACSIN2, PAK1, PAK2, PARP14, PCOLCE, PCOLCE2, PCSK6, PDCD6IP, PDE3B, PDE8A, PDGFA, PDGFB, PDGFC, PDGFD, PDGFRA, PDGFRB, PDLIM1, PDPK1, PEAK1, PEPD, PF4, PFN1, PFN2, PGM5, PHACTR1, PHACTR4, PHB1, PHB2, PHLDB2, PHYKPL, PIBF1, PIEZO1, PIK3CA, PIK3CB, PIK3CD, PIK3CG, PIK3R1, PIK3R2, PIK3R3, PIK3R5, PIN1, PIP5K1A, PKHD1, PKM, PLA2G10, PLA2G12A, PLA2G12B, PLA2G1B, PLA2G2A, PLA2G2C, PLA2G2D, PLA2G2E, PLA2G2F, PLA2G3, PLA2G4A, PLA2G4B, PLA2G4E, PLA2G5, PLA2G6, PLAU, PLEK, PLEK2, PLEKHA2, PLG, PLOD3, PLPP3, PLSCR1, PODXL, POSTN, PPARD, PPARG, PPFIA1, PPIA, PPM1E, PPM1F, PPP1R12A, PPP1R9A, PPP2CA, PPP2R1A, PPP3CC, PPP3R1, PPP3R2, PRAM1, PRELP, PREX1, PRG2, PRG3, PRG4, PRKAR1A, PRKCA, PRKCB, PRKCG, PRKCZ, PRKD1, PRKD2, PRKG1, PRL, PRLR, PRMT5, PROX1, PRSS1, PRSS2, PRTN3, PRXL2C, PSAP, PSCA, PTEN, PTGER4, PTGS2, PTK2, PTK2B, PTN, PTPN1, PTPN11, PTPN2, PTPN22, PTPN6, PTPRA, PTPRC, PTPRD, PTPRJ, PTPRK, PTPRZ1, PXDN, PXN, PYCARD, PZP, RAB10, RAB11A, RAB11B, RAB14, RAB25, RAB27A, RAB27B, RAB39B, RAB3A, RAB3B, RAB3C, RAB3D, RAB6A, RAB6B, RAB8A, RAC1, RAC2, RAC3, RACGAP1, RAF1, RALA, RAMP3, RAP1A, RAP1B, RAP1GDS1, RAPGEF2, RAPGEF3, RARRES2, RASA1, RASIP1, RBP3, RCC2, RCN3, RELL2, RGCC, RHOA, RHOD, RHOF, RHOJ, RICTOR, RIPK2, RND1, RND3, ROCK1, ROCK2, ROS1, RPS6KA6, RPSA, RRAS, RTBDN, RTKN, RUNX1, S100A10, S100A4, S100A6, S100A7, S100A8, S100A9, S1PR2, S1PR3, SACK1D, SBSPON, SCARA3, SCIMP, SCIN, SDC2, SDC3, SDC4, SELP, SEMA3B, SEMA6A, SEMA7A, SERPINA1, SERPINA3, SERPINA5, SERPINB1, SERPINB6, SERPINB7, SERPINB8, SERPINB9, SERPINC1, SERPINE1, SERPINE2, SERPINF1, SERPINF2, SERPING1, SERPINH1, SFRP1, SFRP2, SFTPA2, SFTPD, SH2B3, SH2D2A, SHC1, SHC2, SHH, SHROOM1, SHROOM2, SHROOM4, SIRPA, SIRT3, SIX4, SKAP1, SLAMF1, SLC2A10, SLC30A10, SLC9A1, SLIT2, SLPI, SMAD3, SMAD4, SMAD7, SMOC1, SMOC2, SMPD3, SNAI2, SNORC, SOCS1, SOCS2, SOCS3, SOD3, SORBS1, SORBS3, SOST, SPARC, SPATA6, SPATA6L, SPHK1, SPON1, SPP1, SPP2, SPRED1, SPRED2, SPRED3, SPRY1, SPRY2, SPRY3, SPTA1, SPTBN5, SRC, SRF, SRPX, SRPX2, SSC5D, SSH1, SSH2, SSTR4, STAB1, STAB2, STAT3, STAT5A, STAT5B, STAT6, STMN1, STX1A, STXBP5L, STYX, SUCO, SULF1, SULT1A3, SULT1A4, SUSD5, SUZ12, SWAP70, SYK, SYNJ2BP, SYNPO2L, TAC1, TACSTD2, TAOK2, TBC1D10C, TCAP, TECTA, TEK, TESC, TESK1, TESK2, TF, TGFB1, TGFB2, TGFB3, TGFBI, TGFBR1, TGM2, TGM4, THBS1, THBS2, THBS3, THBS4, THPO, THSD1, THSD4, THY1, TIAM1, TIMP1, TIMP2, TINAG, TINAGL1, TIPE3, TIRAP, TJP1, TLN1, TLN2, TLR4, TMEFF1, TMEFF2, TMOD1, TMOD2, TMOD3, TMOD4, TMPRSS6, TMSB4Y, TNC, TNFAIP1, TNFAIP6, TNFRSF11A, TNIP1, TNN, TNNT1, TNNT2, TNNT3, TNR, TNS2, TNXB, TPBG, TPM1, TPSAB1, TPSB2, TRAF7, TRAK1, TRAK2, TRAM2, TREM2, TRIM32, TRIOBP, TRIP6, TRPM7, TSC1, TSPAN32, TSPAN4, TSPAN8, TTN, TXK, UBAP2, UBASH3B, UCN, USH2A, USP17L24, UTRN, VAV1, VAV3, VCAM1, VCL, VEGFA, VEZT, VHL, VIM, VIPAS39, VIT, VPS4A, VRK3, VSIR, VTN, VWA1, VWA2, VWC2, VWF, WASF1, WASF2, WASF3, WASL, WDPCP, WDR1, WDR33, WHAMM, WIPF1, WNK1, WNK2, WNT11, WNT2, WNT2B, WNT4, WNT5A, WNT5B, WNT8A, XCL1, XCL2, YWHAZ, ZFP36L1, ZFP36L2, ZG16, ZNF304, ZP1, ZP2, ZP3

Column: 12967_2025_6733_MOESM2_ESM.docx-0-Supplementary_Table_S2_A_total_of_47_published_signatures_were_retrieved_from_the_literatures_4
Genes (237): ACACA, ACOT12, ACSL3, ACSL6, ADAM9, ADH1C, ADH4, ADORA2B, AKR1B15, ALG3, ANXA10, APEX1, APIP, APLN, ARPC1B, ATIC, ATR, AURKA, B3GAT3, B4GALNT1, B4GALT2, B4GALT3, BAK1, BIRC5, BRSK1, BSG, BUB1B, C16orf46, C1GALT1, C21orf58, CACYBP, CAD, CASP8, CBFA2T2, CCNB2, CCR3, CD40LG, CD5L, CDC45, CDCA8, CDK1, CDK4, CDO1, CDX2, CENPA, CFHR3, CHGA, CHMP4B, CKMT1B, CLEC1B, CLEC3B, COLEC12, CPSF2, CSN1S1, CSPG5, CTSA, CTSC, CXCL2, CYB5R3, CYP19A1, CYP2C9, DAB2, DHX9, DNAJC5, DPAGT1, DPM1, DTL, DTYMK, E2F2, EGF, EGLN3, EHD1, ELOVL3, ENO1, ENTPD2, EPO, EPS8L3, ESR1, ETF1, EZH2, FABP6, G6PD, GAL, GAPDH, GAST, GCLM, GINS1, GINS2, GLP1R, GNPDA1, GOT2, GSDMC, GSDME, GSR, GULP1, HACE1, HDAC1, HEXB, HJURP, HLA-A, HMGCS2, HMMR, HMOX1, HPN, HSPB3, HSPD1, IFT56, IL17B, IL1RN, IL2RG, IL33, ITGA5, ITM2A, KIF20A, KIF23, KPNA2, LAMC1, LCAT, LDHA, LGALS3, LPA, LPCAT1, LTB, MAD2L1, MAP2K2, MAP3K7, MAPK9, MAPT, MCC, MCM4, ME1, MEP1A, METTL3, MMP1, MT3, MTMR2, NDRG1, NEIL3, NLRC4, NLRP6, NOD2, NR0B1, NRAS, NUF2, OIP5, P2RX4, PABPC4, PAQR4, PCK2, PDCD6, PDSS1, PDXK, PER1, PLA2G1B, PLCG1, PLK1, PLK4, PLN, PLOD2, PLPP2, PNP, POMGNT1, POMT2, PON1, PRIM1, PRKAA2, PSMD2, PTPN7, PTPRT, PTTG1, PZP, RAC1, RACGAP1, RAET1E, RBP2, RHEB, RIPK2, RNF24, RNFT1, ROS1, RPN1, RRM2, S100A8, S100A9, SACK1D, SAT1, SCAF11, SEMA3F, SEPHS1, SERPINE1, SFPQ, SGO1, SHARPIN, SIRT6, SKAP2, SLC1A4, SLC1A5, SLC25A28, SLC27A5, SLC2A1, SLC7A1, SLC7A11, SMPD4, SPDL1, SPEN, SPINK5, SPP1, SQSTM1, SRL, SST, ST6GALNAC4, STAG3, STMN1, STT3A, TAF3, TBC1D10C, TCOF1, TICRR, TKT, TMIGD2, TMSB10, TNFRSF11A, TNFRSF11B, TNFRSF18, TNFRSF4, TNFSF4, TREM2, TRIM28, TTC39B, TXNRD1, UCK2, UGT1A8, VIRMA, YTHDF1, YTHDF2, ZC3H13, ZWINT
